Gene lists read by software from the paper's tables and supplementary files (Rummagene). Names were converted to human gene symbols, whatever the organism studied; row order is not kept.

Genes (11): DLST, SDHA, OXCT1, ACO1, CS, GOT1, ACLY, FH, DLD, GPT, SUCLG1
Column: v1.xml-Table_1-Enzymes

Paper: PMC3205302
